Paper: PMC11474056 (part 3 of 4)
Gene lists read by software from the paper's tables and supplementary files (Rummagene). Names were converted to human gene symbols, whatever the organism studied; row order is not kept.

Column: pnas.2404841121.sd01.xlsx-Supplemental_Table_8_Fig1G-H-Unnamed_2
Genes (1824): AARS2, ABCA1, ABCC5, ABCD1, ABCE1, ABHD15, ABHD2, ABHD3, ACADVL, ACBD5, ACLY, ACOT7, ACP2, ACRBP, ACSL1, ACSL4, ACSS2, ACTL6A, ACTN1, ACTR1B, ACTR5, ACTR6, ACVR1B, ACVR2A, ACYP1, ADA2, ADAM15, ADAM17, ADAM19, ADAM28, ADAM9, ADAP2, ADCY2, ADCY3, ADM, ADNP, ADPRH, ADPRS, AFF1, AFF3, AGL, AGPAT2, AGPAT3, AGRN, AIF1, AIG1, AIM2, AIRIM, AK3, AK4, AKAP11, AKAP13, AKIRIN2, AKR1A1, AKR1B1, AKTIP, ALAD, ALAS1, ALDH1A1, ALDH3A2, ALDH5A1, ALOX12, ALOX5AP, ALPK1, ANAPC16, ANGPT1, ANKFY1, ANKLE2, ANKMY2, ANKRD13D, ANXA2R, ANXA4, ANXA5, AOAH, AP3M2, AP5M1, APBB1IP, APEX1, APH1B, APOBEC3G, APOL1, APOL2, APOL6, AQP10, AQP9, ARAP2, ARF4, ARFIP1, ARHGAP25, ARHGAP26, ARHGAP30, ARHGAP35, ARHGAP4, ARHGEF10L, ARHGEF11, ARL1, ARL11, ARL2BP, ARL4A, ARL4C, ARL5B, ARL8B, ARRB1, ARRB2, ASAH1, ASAP2, ASCL2, ASGR2, ASMTL, ASNS, ASPHD2, ATF3, ATF5, ATG16L2, ATM, ATOSA, ATOX1, ATP13A3, ATP1B1, ATP6V0E1, ATP6V0E2, ATP6V1B2, ATP6V1D, ATP6V1H, ATP8B4, AUTS2, B3GNT5, B3GNT7, B3GNT8, B4GALT5, BACH2, BAK1, BANK1, BANP, BASP1, BATF, BATF2, BAX, BAZ1A, BAZ2A, BBS2, BCKDHB, BCL11A, BCL2, BCL2L2, BCL3, BCL6, BCS1L, BEST1, BEX4, BHLHE40, BID, BIN1, BIRC2, BIRC3, BLOC1S1, BLVRA, BMI1, BNIP3, BOLA3, BPI, BPNT1, BRI3, BRI3BP, BRIP1, BRSK1, BST1, BST2, BTAF1, BTN3A1, C12orf57, C17orf107, C17orf58, C19orf12, C19orf38, C1GALT1C1, C1QA, C1QB, C1QC, C1RL, C1orf162, C1orf198, C2, C21orf91, C3AR1, C3orf38, C4orf33, C5, C5AR1, C5orf15, C9orf72, CABIN1, CACNA2D3, CACUL1, CACYBP, CALD1, CALHM6, CALM1, CALM2, CAMK1, CAMK1D, CAMK2D, CAMP, CARD16, CARS2, CASP1, CASP10, CASP2, CASP4, CASP5, CASP7, CASP9, CASZ1, CATSPER1, CAV2, CAVIN3, CBLB, CBR1, CBX7, CCDC106, CCDC137, CCDC167, CCDC25, CCDC34, CCDC97, CCL4L1, CCND2, CCNL1, CCNQ, CCNT1, CCNT2, CCP110, CCPG1, CCR1, CCR2, CCR7, CCRL2, CCT7, CD14, CD163, CD1C, CD1D, CD274, CD300A, CD300C, CD300LF, CD33, CD36, CD37, CD38, CD40, CD52, CD58, CD59, CD69, CD70, CD74, CD79B, CD81, CD83, CD84, CD86, CDC25B, CDC40, CDH23, CDK20, CDK5, CDK5RAP2, CDK9, CDKN1A, CEBPD, CELF2, CEP85, CERK, CERS6, CETN3, CFAP298, CFB, CFLAR, CGAS, CHD1, CHIC2, CHM, CHMP5, CHN2, CHRNA10, CHST12, CHST15, CHSY1, CIAO2A, CIITA, CILK1, CIMAP1B, CKAP4, CKAP5, CKLF, CLDN14, CLDN23, CLDND1, CLEC12A, CLEC1A, CLEC2D, CLEC4A, CLEC4D, CLEC5A, CLEC7A, CLIC4, CLYBL, CMKLR1, CMPK2, CMTM1, CMTM5, CNDP2, CNNM3, CNP, CNPY3, CNPY4, COASY, COBLL1, COL23A1, COL8A2, COMMD9, CORO1B, COTL1, COX5B, COXFA4L3, CPED1, CPOX, CPQ, CPSF1, CPT2, CPVL, CR1, CREB5, CREBZF, CREG1, CRELD1, CREM, CRISPLD2, CRK, CRY1, CRY2, CSF1, CSF1R, CSF2RA, CSF3R, CSNK1A1, CSNK1G1, CSRNP1, CST3, CSTF2, CTDSPL, CTNNA1, CTSA, CTSB, CTSS, CTSZ, CTTN, CUEDC2, CUTA, CWC25, CWF19L2, CXCL10, CXCL16, CXCR4, CXCR5, CXXC1, CXXC5, CXorf38, CYBB, CYBC1, CYFIP1, CYP2R1, CYP51A1, CYRIA, CYSLTR1, CYSTM1, CYTH4, DACT3, DAPP1, DAZAP2, DBI, DBP, DCAF6, DCPS, DCUN1D3, DCXR, DDAH2, DDB1, DDIT3, DDX47, DDX55, DDX60, DDX60L, DECR1, DENND11, DENND1A, DENND2D, DENND3, DENND5A, DERA, DESI1, DEXI, DGAT2, DGCR6L, DGKA, DGLUCY, DHRS3, DHRS4L2, DHRS9, DHRSX, DHX58, DLAT, DNAJA1, DNAJA3, DNAJC13, DNAJC3, DNASE1L1, DOK3, DPEP2, DPH2, DPP7, DPYSL2, DRAM1, DRAP1, DRC4, DSC2, DSE, DTNBP1, DTX3L, DUSP1, DUSP5, DUSP6, DUT, DYNLT1, DYRK2, DYRK4, DYSF, EBAG9, ECE1, ECI2, ECM1, EDEM2, EDNRB, EEF1A1, EEF1AKMT3, EEF1B2, EEF2K, EGF, EGLN1, EGR1, EHBP1, EHD1, EIF1, EIF2AK2, EIF3E, EIF3F, EIF3L, EIF4A1, EIF4B, ELF1, ELF4, ELL, ELMO2, ELMOD2, ELOVL5, EMD, ENO3, ENOPH1, ENOSF1, EPB41L3, EPDR1, EPHA1, EPHB1, EPRS1, EPSTI1, ERG, ERP29, ERV3-1, ESAM, ESYT1, ETFB, ETNK1, ETS1, ETV6, ETV7, EVI2A, EVI2B, EWSR1, EXD2, EXOC2, EXOSC9, EXT1, EZH2, EZR, F13A1, F2RL3, F3, F5, FAABTP, FADS1, FAH, FAM111A, FAM13A, FAM162A, FAM168A, FAM177A1, FAM20C, FAM53B, FAM89A, FAM8A1, FANCE, FAS, FBL, FBLN5, FBXL5, FBXL6, FBXO6, FCAR, FCER1G, FCGR1A, FCGR2A, FCGR3A, FCHO1, FCN1, FCSK, FERRY3, FES, FEZ1, FFAR2, FGD2, FGD3, FGD4, FGFRL1, FGR, FHOD1, FIG4, FKBP15, FKBP5, FLNB, FLOT2, FLVCR2, FMNL2, FN3KRP, FNBP4, FNDC3A, FNDC3B, FNIP2, FOS, FOSL2, FOXO1, FOXP1, FPR1, FPR2, FRAT1, FRAT2, FRMD3, FUT4, FXYD5, FYN, FZD1, FZD2, G6PD, GAB2, GABARAPL1, GADD45B, GALC, GALM, GALNS, GAS2L3, GAS7, GASK1B, GBA1, GBP1, GBP2, GBP3, GBP4, GBP5, GCA, GCH1, GCNT2, GCOM1, GEMIN4, GFOD1, GFOD2, GGA2, GIMAP2, GIMAP4, GIMAP5, GIMAP8, GIPC1, GK, GLA, GLB1, GLCE, GLE1, GLIS3, GLOD4, GLRX, GLS, GLUL, GM2A, GMEB2, GMPR2, GNA13, GNA15, GNAI2, GNB4, GNG10, GNL3, GNS, GOLGA3, GOT2, GP6, GP9, GPBAR1, GPD1L, GPD2, GPR141, GPR160, GPR18, GPR183, GPR65, GPR84, GPX7, GRAMD1A, GRAMD1B, GREM1, GRIK1, GRN, GSDMD, GSN, GSPT2, GSTK1, GSTM2, GTF2A1, GTF2B, GTF2E2, GTF2H3, GTF3A, GTPBP6, GUCY1A1, GUCY1B1, H1-0, H1-2, H2AC18, H2AC20, H2AC21, H2AC6, H2BC21, H3-3A, H3-5, H4C5, HAAO, HACL2, HADHB, HBP1, HCAR2, HCAR3, HCK, HDAC4, HDDC2, HDHD3, HEATR3, HEATR5B, HEBP2, HENMT1, HERC5, HERC6, HERPUD2, HESX1, HEXB, HEXD, HEXIM2, HGD, HHEX, HIBADH, HIF1A, HIF3A, HINT3, HIRIP3, HK2, HK3, HLA-DMA, HLA-DMB, HLA-DPA1, HLA-DRA, HLA-DRB1, HLA-E, HLA-F, HLX, HMGA1, HMGCL, HMOX1, HMOX2, HOPX, HOXA2, HP, HPSE, HSH2D, HSP90AB1, HSPA6, HSPH1, HTRA2, IARS1, IBTK, ICAM1, IDH1, IDI1, IDO1, IER2, IER3IP1, IFI16, IFI27, IFI30, IFI35, IFI44, IFI44L, IFI6, IFIH1, IFIT2, IFIT3, IFIT5, IFITM1, IFITM2, IFITM3, IFNAR1, IFNGR1, IFNGR2, IGF2R, IGFLR1, IGIP, IGSF6, IL13RA1, IL15, IL15RA, IL16, IL18R1, IL1B, IL1RN, IL23A, IL27, IL27RA, IL2RA, IL2RG, IL36G, IL6R, IL7R, IMP3, INO80D, INPP4B, INPP5F, INSR, INTU, IPMK, IQGAP2, IQSEC1, IRAK3, IRF1, IRF7, IRF9, ISG15, ISG20, ITFG1, ITGA2B, ITGA6, ITGAM, ITGAV, ITGAX, ITGB2, ITGB5, ITM2A, ITM2B, ITM2C, ITPKB, ITPR1, ITPRID2, ITPRIP, ITPRIPL2, IVNS1ABP, JAK2, JAM3, JDP2, JKAMP, JMY, JOSD1, JUNB, KANSL2, KAT2A, KAT8, KBTBD11, KBTBD2, KCNE3, KCNJ15, KCNJ2, KCNMB1, KCTD12, KIAA0040, KIAA0319L, KIF1B, KIF21B, KIFAP3, KLC1, KLF2, KLF4, KLF9, KLHDC8B, KLHL24, KLHL6, KPNB1, KREMEN1, KYNU, LAGE3, LAMP1, LAMP3, LAMTOR2, LANCL1, LAP3, LARS1, LASP1, LAT2, LATS2, LCN2, LCP2, LDHB, LDLR, LEPROTL1, LFNG, LGALS3BP, LGALS9, LHFPL2, LHFPL6, LIG1, LILRA2, LILRA5, LILRA6, LILRB2, LILRB3, LIMK2, LIMS1, LIN7A, LIPA, LITAF, LLGL1, LMNA, LMNB1, LMNB2, LMO2, LMTK1, LNPEP, LONP1, LONRF1, LOXL3, LPAR6, LPIN1, LRG1, LRIG1, LRP10, LRPAP1, LRPPRC, LRRC25, LRRFIP2, LRRK1, LRRK2, LSM2, LSM4, LSS, LTA, LTA4H, LTB4R, LUC7L, LY6E, LY9, LY96, LYN, LYSMD1, LYSMD2, LYSMD4, LZTR1, MAF, MAFB, MAGED1, MAGEH1, MALT1, MAML2, MAML3, MAN1B1, MAP3K14, MAP3K4, MAP3K5, MAP3K8, MAP4K1, MAP7, MAPK14, MAPK8IP3, MAPKAPK2, MARCKS, MARCKSL1, MARCO, MARS2, MARVELD1, MAT2B, MATK, MAZ, MBNL2, MBOAT1, MBOAT7, MCL1, MCM3, MCM5, MCMBP, MCTP1, MCTP2, MED13, MED14, MED15, MED22, MEFV, MEGF6, MEGF9, MEIS1, METTL1, METTL17, METTL5, MFAP4, MFGE8, MFNG, MGAM, MGAT4A, MGAT5, MGST1, MIA3, MICA, MICALL1, MICB, MID2, MIDN, MIIP, MLKL, MMD, MME, MMP9, MMRN1, MMS19, MOAP1, MOCS2, MORC2, MOSPD2, MOV10, MPZL1, MR1, MRFAP1L1, MRPL55, MRPS18B, MRPS34, MRPS6, MS4A4A, MS4A7, MSRB2, MSRB3, MT2A, MTAP, MTF1, MTIF3, MTMR11, MTMR4, MTMR6, MTR, MTSS1, MTX1, MTX2, MVP, MX1, MX2, MXD1, MYB, MYBPC3, MYC, MYLIP, MYLK, MYO1F, MYO9A, MYOF, N4BP2, N4BP2L1, NAB1, NABP1, NADK, NAGA, NAGK, NAIP, NAMPT, NARS2, NAT9, NBN, NCEH1, NCF1, NCF2, NCKAP1L, NCKIPSD, NCOA7, NDFIP2, NDN, NDST1, NDUFA1, NDUFA9, NDUFAF4, NDUFB3, NDUFB5, NDUFB6, NDUFV1, NEDD9, NEIL2, NFAT5, NFE2L2, NFIL3, NFKB1, NFKBIA, NFKBIZ, NFU1, NFXL1, NHERF1, NHLRC3, NIBAN1, NIBAN2, NIF3L1, NINJ1, NIPA1, NIPAL3, NIPSNAP1, NLRC4, NLRC5, NLRP1, NME3, NMI, NMT2, NOA1, NOC3L, NOD1, NOD2, NOP2, NOP53, NOP56, NOTCH2, NOXA1, NPAT, NPC2, NPM3, NPR1, NPRL2, NPTN, NR1H2, NR1H3, NR2C2AP, NRBP2, NRG1, NSF, NSL1, NSMAF, NSUN5, NT5C, NTNG2, NUB1, NUCB1, NUCKS1, NUDCD2, NUDCD3, NUDT1, NUDT16, NUMA1, NUMB, NUP160, NUP214, NUP85, NXT1, OAF, OAS1, OAS2, OAS3, OASL, OGG1, OGT, OLIG1, OLIG2, OPRL1, OSBPL3, OSBPL8, OSCAR, OSM, OSTC, OXTR, P2RX1, P2RX7, P2RY1, P2RY10, P2RY8, P4HTM, PADI4, PAFAH1B3, PAFAH2, PAK1, PAQR8, PARP1, PARP10, PARP12, PARP14, PARP15, PARP2, PARP8, PARP9, PARVG, PATL1, PBXIP1, PCBD1, PCED1B, PCGF5, PCID2, PCK2, PCMTD2, PCYOX1, PDCD1LG2, PDE3B, PDE4B, PDE5A, PDGFA, PDHB, PDK3, PDLIM7, PDPN, PDZK1IP1, PEBP1, PELI1, PELI2, PEX11G, PF4V1, PFAS, PFKFB2, PFKFB3, PFKFB4, PGAP3, PGD, PGM2L1, PGS1, PHACTR2, PHACTR4, PHB1, PHC2, PHF11, PHF21A, PHF23, PHTF1, PHYH, PICK1, PIGC, PIGK, PIGQ, PIK3C2B, PIK3CD, PIK3IP1, PIK3R1, PILRA, PIM2, PIM3, PIP5K1A, PJA1, PKHD1L1, PLA2G12A, PLA2G4C, PLAAT4, PLAC8, PLAGL1, PLAUR, PLBD1, PLCG1, PLD3, PLEK, PLEKHF1, PLGRKT, PLOD2, PLP2, PLSCR1, PLXNC1, PML, PNPLA1, PNRC1, POGLUT1, POLD2, POLR1C, POLR1E, POLR2H, POLR2I, POLR3E, POLR3H, POMGNT1, POMP, POMT1, PON2, PPBP, PPCDC, PPCS, PPIF, PPIH, PPIL3, PPOX, PPP1R10, PPP1R16B, PPP1R18, PPP1R3B, PPP1R3D, PPP2R3A, PPP3CC, PPRC1, PPT1, PRCP, PRDM1, PREX1, PRKAG2, PRKCH, PRKDC, PRMT1, PRMT2IP, PRMT5, PRNP, PRPS1, PRPS2, PRR16, PRSS23, PRXL2A, PSEN2, PSMA3, PSMA4, PSMA5, PSMA6, PSMB9, PSME2, PSTPIP2, PTAFR, PTCRA, PTGDR, PTGER2, PTGS1, PTGS2, PTK2B, PTPN7, PTPRE, PTPRJ, PTPRO, PUS7, PWP1, PYCARD, QTGAL, RAB12, RAB20, RAB21, RAB32, RAB34, RAB37, RAB40C, RAB4B, RAB5IF, RAC2, RAD17, RAD51C, RALGAPA2, RALGDS, RAP1GDS1, RAP2C, RASA3, RASAL3, RASGRP1, RASGRP2, RASSF1, RASSF4, RASSF7, RB1, RBCK1, RBL2, RBM14, RBM15, RBM17, RBM4B, RBMS1, RBPJ, RCBTB2, RCN1, RCN2, REC8, RELB, RELT, RENBP, REPIN1, REPS2, REX1BD, REXO4, RFC3, RFTN1, RFXANK, RGCC, RGL1, RGL4, RGS19, RHBDF2, RHOBTB1, RHOG, RHOH, RHOU, RIGI, RILPL2, RIMKLB, RIN2, RIPK1, RIPK2, RIPK3, RIPOR2, RIT1, RNASE2, RNASE6, RNASEL, RNF125, RNF130, RNF135, RNF144B, RNF152, RNF19B, RNF20, RNF213, RP2, RPA2, RPA3, RPA4, RPL10A, RPL11, RPL13, RPL13A, RPL14, RPL18, RPL18A, RPL19, RPL22, RPL23A, RPL24, RPL26, RPL27A, RPL29, RPL3, RPL32, RPL35, RPL37, RPL39, RPL4, RPL5, RPL7, RPL8, RPLP0, RPP25, RPS10, RPS13, RPS14, RPS15A, RPS16, RPS18, RPS2, RPS23, RPS27, RPS29, RPS3, RPS3A, RPS4X, RPS5, RPS6, RPS6KA1, RPS6KA2, RPS6KA5, RPS8, RPUSD2, RRAGC, RRAGD, RRAS, RRBP1, RRM2B, RRP15, RRP1B, RSAD1, RSAD2, RTN2, RTP4, RTTN, RUBCNL, RUFY3, RUNX2, RUNX3, RUSF1, S100A12, S100A8, S100A9, S1PR1, S1PR3, SAE1, SAMD4A, SAMD8, SAMD9, SAMD9L, SAMHD1, SAMSN1, SAP30, SAT1, SATB1, SBNO2, SCAMP3, SCAND1, SCAP, SCARB2, SCARF1, SCD, SCLT1, SCN1B, SCP2, SCPEP1, SCRIB, SCRN3, SDHAF1, SEC22C, SECTM1, SEL1L3, SELL, SELP, SEMA4D, SEMA4F, SERPINA1, SERPINA10, SERPINB1, SERPINB8, SERPING1, SERTAD1, SESN1, SESTD1, SFT2D2, SGK1, SH2B2, SH2D3C, SH3BGRL2, SH3GLB2, SH3PXD2A, SH3RF1, SH3YL1, SHFL, SHISAL2A, SIAH2, SIGIRR, SIGMAR1, SIL1, SIPA1, SIPA1L1, SIPA1L2, SIRPA, SIVA1, SKAP2, SKIC3, SKIL, SLA, SLAMF1, SLAMF7, SLAMF8, SLC11A1, SLC15A3, SLC16A3, SLC16A7, SLC20A1, SLC22A1, SLC22A15, SLC22A16, SLC22A4, SLC25A28, SLC25A34, SLC25A38, SLC25A4, SLC26A8, SLC27A3, SLC2A1, SLC2A14, SLC2A3, SLC2A4RG, SLC2A6, SLC30A1, SLC31A1, SLC35A1, SLC35C1, SLC35E2B, SLC38A1, SLC39A1, SLC39A11, SLC40A1, SLC43A3, SLC45A3, SLC46A2, SLC4A7, SLC52A2, SLC66A3, SLC6A12, SLC6A16, SLC9A8, SLCO3A1, SMAD3, SMARCD3, SMPD1, SMPDL3A, SMS, SNAPC4, SNN, SNTB1, SNX10, SNX20, SNX27, SNX4, SOCS1, SOCS2, SOD2, SORT1, SP100, SP110, SP140, SP3, SPARC, SPATA13, SPATA2L, SPATS2L, SPHK1, SPN, SPNS3, SPOCD1, SPTAN1, SPTBN1, SQOR, SQSTM1, SRA1, SRC, SRD5A1, SREK1, SRGN, SRI, SRSF2, SRSF5, SSBP2, ST3GAL2, ST3GAL4, ST3GAL5, ST3GAL6, ST6GALNAC2, ST8SIA4, STAB1, STAP1, STARD5, STAT1, STAT2, STAT4, STAT5A, STEAP4, STK24, STOM, STOML1, STOML2, STRBP, STUB1, STX10, STX11, STX12, STX6, SUCLG2, SUCNR1, SUMF2, SURF6, SUV39H1, SVIL, SYTL1, SYTL4, TAF1C, TAP1, TAP2, TAPBP, TAPBPL, TAS2R43, TASL, TBC1D10C, TBC1D2, TBC1D2B, TBC1D4, TC2N, TCEAL4, TCEAL8, TCF7, TCF7L2, TCP11L2, TDP1, TDRD7, TDRD9, TECR, TENT5A, TESC, TEX30, TFB2M, TFEC, TGDS, TGFA, TGM2, THEM6, THRA, TIFA, TIMM21, TIMP2, TIPE2, TIPRL, TJP2, TK2, TKT, TKTL1, TLE4, TLE5, TLR1, TLR2, TLR4, TLR5, TLR6, TLR7, TLR8, TMC6, TMEM106B, TMEM114, TMEM121B, TMEM138, TMEM140, TMEM144, TMEM14C, TMEM154, TMEM158, TMEM170B, TMEM205, TMEM219, TMEM51, TMEM59, TMEM87B, TMSB10, TMX1, TNFAIP2, TNFAIP3, TNFAIP6, TNFAIP8, TNFRSF1A, TNFRSF1B, TNFRSF4, TNFSF10, TNFSF12, TNFSF13, TNFSF13B, TNFSF14, TNNI2, TNNT3, TNS3, TOM1, TOMM40, TOMM40L, TOP1, TOP1MT, TOR1B, TOR4A, TP53I3, TP53INP2, TPD52, TPD52L2, TPGS2, TPI1, TPK1, TPM2, TPM4, TPST2, TRA2A, TRAF3IP3, TRAF5, TRAFD1, TRANK1, TRAP1, TRAPPC2L, TRAPPC5, TRAPPC6A, TRERF1, TRIB1, TRIB2, TRIM14, TRIM21, TRIM22, TRIM25, TRIM26, TRIM5, TRIM56, TRIM73, TRIM9, TRIP4, TRMT11, TRMT13, TRPM4, TSHZ1, TSPAN14, TSPAN17, TSPAN3, TSPAN9, TSPO, TTC13, TTC27, TTC3, TTC32, TTC8, TTPAL, TTYH2, TUBA1A, TUBA1C, TUBA8, TUBB, TUT4, TUT7, TXN, UAP1L1, UBA7, UBASH3B, UBE2L6, UBE2Q2, UBE2Z, UBL7, UBQLN4, UBXN2B, UFSP2, UGCG, UGP2, UIMC1, ULK1, UNC80, UNC93B1, UNG, UPP1, URGCP, UROS, USF1, USP18, USP3, USP42, USP5, UVRAG, VAMP1, VAMP5, VAMP8, VARS1, VARS2, VASP, VAV1, VCAN, VCL, VDR, VEGFA, VEGFB, VEPH1, VIM, VIPR1, VMP1, VNN2, VPS13A, VPS41, VRK2, VSIR, WARS1, WAS, WDFY1, WDFY2, WDR81, WDR91, WIPF1, WTAP, WWC3, XAF1, XBP1, XRN1, YEATS4, YIF1B, YIPF1, YWHAH, ZBP1, ZBTB4, ZBTB9, ZC3H12A, ZC3H12C, ZC3H3, ZC3HAV1, ZDHHC12, ZDHHC16, ZEB2, ZFC3H1, ZFP36, ZFYVE16, ZFYVE26, ZMAT3, ZMYM3, ZMYND11, ZMYND15, ZNF185, ZNF211, ZNF232, ZNF248, ZNF263, ZNF302, ZNF320, ZNF33B, ZNF366, ZNF395, ZNF428, ZNF467, ZNF586, ZNF589, ZNF615, ZNF646, ZNF653, ZNF671, ZNF800, ZNF816, ZNF823, ZNFX1, ZNG1E, ZSWIM6

Column: pnas.2404841121.sd01.xlsx-Supplemental_Table_8_Fig1G-H-Unnamed_5
Genes (1745): AAAS, AASDH, ABCA12, ABCF1, ABCG5, ABHD13, ABI1, ABL1, ABR, ACACB, ACAD10, ACAP2, ACBD6, ACKR1, ACKR5, ACOT11, ACOT13, ACTMAP, ADAD2, ADAMTSL2, ADAT3, ADCY10, ADD1, ADGRE1, ADPRM, ADRA1A, ADSS1, AEBP2, AFF4, AFMID, AFTPH, AGFG1, AGO1, AGO2, AGO3, AGO4, AHDC1, AIFM3, AKAP6, ALDH3B1, ALDH3B2, ALDH4A1, ALDOA, ALG1, ALG10, ALG11, ALG13, ALG2, ALKBH3, ALKBH5, ALKBH7, AMBRA1, AMZ2, ANAPC13, ANAPC5, ANKRD29, ANKRD37, ANKS3, ANO6, ANP32B, ANXA11, ANXA7, AOC2, AP1M1, AP2A2, AP3B1, AP3M1, AP4B1, APMAP, APOB, APOL3, APPL2, APTX, ARAF, ARAP1, ARB2A, ARCN1, ARFGEF2, ARHGAP1, ARHGAP17, ARHGAP45, ARHGEF10, ARHGEF18, ARHGEF2, ARHGEF7, ARID1A, ARID1B, ARID4B, ARIH1, ARIH2, ARK2N, ARL2, ARL5A, ARMC8, ARMCX5, ARMH4, ARNT, ARPC2, ARPC4, ARPIN, ARPP21, ARRDC1, ASAP1, ASB1, ASB3, ASB7, ASCC2, ASGR1, ASH2L, ASIC4, ASPNAT, ASPSCR1, ASTE1, ATE1, ATF2, ATF7IP2, ATG10, ATG9A, ATMIN, ATP11C, ATP23, ATP5F1B, ATP5F1C, ATP5MC2, ATP5PB, ATP5PD, ATP5PO, ATP6V0A1, ATP6V0D1, ATP7A, ATPAF2, ATRAID, ATRN, ATXN2, AURKA, AVL9, B4GALT3, B4GALT4, B4GALT7, B4GAT1, BBS1, BCKDHA, BCKDK, BCL2L12, BCO2, BDH1, BDP1, BET1, BET1L, BHLHE22, BICD2, BIRC7, BLOC1S5, BMP2, BMP2K, BOC, BORCS6, BRAT1, BRDT, BRWD3, BSCL2, BSPRY, BTBD2, BTBD6, BTBD7, BTN2A1, BTNL3, BUB3, C10orf67, C10orf90, C11orf71, C12orf60, C12orf76, C18orf54, C19orf44, C19orf73, C1orf122, C1orf174, C1orf35, C1orf52, C3orf62, C5AR2, C9orf40, C9orf78, CABLES2, CACFD1, CACNG4, CALM3, CALML4, CAMK1G, CAMLG, CANT1, CAP1, CAPN5, CAPN6, CAPRIN2, CAPS, CARF, CARHSP1, CARMIL3, CBFA2T2, CBFB, CBL, CBLL1, CBR4, CBX2, CBX3, CBX5, CBY1, CCDC121, CCDC22, CCDC42, CCDC57, CCDC59, CCDC60, CCDC92, CCDC93, CCNB2, CCNC, CCNF, CCNJ, CCSER1, CCSER2, CCZ1, CD1A, CD68, CD82, CDC16, CDC25C, CDC42EP5, CDH1, CDIN1, CDK12, CDK16, CDK17, CDK2AP1, CDK2AP2, CDK5RAP1, CDKL1, CDKN2AIP, CDKN2C, CELA1, CELSR3, CENPB, CEP131, CEP162, CEP41, CEP63, CEP97, CEPT1, CERT1, CFAP161, CFAP45, CFH, CH25H, CHAF1A, CHAMP1, CHCHD1, CHD9, CHMP4B, CHRNB2, CHTOP, CIAO1, CIAO3, CIB1, CIDEB, CIPC, CITED4, CLASP2, CLCN3, CLCN7, CLEC3B, CLEC4E, CLINT1, CLIP3, CLK3, CLK4, CLNS1A, CLTA, CLTB, CLVS2, CMC1, CMTM4, CMTM6, CNBP, CNOT10, CNOT4, CNOT7, CNOT9, CNTNAP4, COA1, COA5, COG3, COG8, COLGALT1, COMMD6, COPG1, COPRS, COPS3, COPS4, COPS5, COPS6, COPS7B, COPZ1, COQ10B, COQ4, COQ6, COQ8A, COQ8B, CORO1C, COX17, COX4I1, COX5A, COX7A2L, CPB1, CPD, CPLANE2, CPSF4, CPSF7, CPT1A, CRACDL, CRB2, CRB3, CREB3L2, CREB3L4, CREBBP, CRLS1, CRYZL1, CSDE1, CSE1L, CSK, CSRNP2, CSTF3, CSTPP1, CTBP1, CTCF, CTHRC1, CTIF, CTNNA3, CUEDC1, CUL9, CUX1, CWC27, CXCL14, CXCL8, CXCR2, CYB561D1, CYB561D2, CYB5D2, CYB5R1, CYB5R3, CYP2S1, CYP3A5, CYTH1, CZIB, DAGLB, DAZL, DBNL, DBR1, DBT, DCAF10, DCAF4L1, DCAF7, DCAF8, DCAKD, DCLRE1A, DCP1A, DCP2, DCTD, DCTN2, DCTN4, DCTN6, DCUN1D2, DDI2, DDX28, DDX3X, DDX54, DDX6, DECR2, DENND10, DENND6B, DEPDC5, DEPTOR, DERL1, DET1, DFFA, DFFB, DGCR2, DGCR6, DGKB, DGUOK, DHRS7B, DHX15, DHX29, DHX32, DHX36, DIABLO, DIAPH2, DIP2B, DIS3L, DISP1, DIXDC1, DLG5, DNAAF10, DNAAF2, DNAI3, DNAJB2, DNAJB9, DNASE2B, DNM1L, DNTTIP1, DOCK11, DPEP3, DPF1, DPH3, DPH5, DPH7, DRC2, DTD2, DTNB, DTWD1, DUS2, DUS4L, DVL2, DYDC2, DYNC2I1, DYNC2LI1, E2F2, EAPP, ECSIT, EDARADD, EDEM1, EDF1, EDIL3, EEF1AKMT1, EEFSEC, EFNB1, EFNB2, EGFL6, EHMT1, EIF2AK1, EIF2B1, EIF2B4, EIF3G, EIF4A3, EIF4EBP2, ELF2, ELK1, ELK4, ELMO3, ELOVL1, ELP3, ELP4, ELSPBP1, EMC4, EMC6, EML4, ENG, ENKD1, ENTPD6, EOLA1, EPG5, EPN1, ERBIN, ERC2, ERCC4, ERCC5, ERICH1, ERMARD, ERP27, ERP44, ESD, ESRP2, ETFA, EVC2, EXO5, EXOC1, EXOC6, EXOC8, EXOSC1, EXTL1, EYA3, FAAP100, FAAP20, FAM120AOS, FAM156A, FAM174C, FAM216A, FAM217B, FAM234A, FAM234B, FAM241A, FAM24B, FAM32A, FAM3A, FAM76A, FAM81A, FAM89B, FANCC, FAXDC2, FBXL16, FBXO15, FBXO21, FBXO3, FBXO34, FBXO4, FBXO42, FBXW7, FCRL3, FCRLB, FDCSP, FFAR3, FFAR4, FGF20, FGFR3, FHL2, FIRRM, FKRP, FLVCR1, FMC1, FNBP1, FNTA, FNTB, FOXC1, FOXJ2, FOXRED1, FOXRED2, FRMD4A, FRMD5, FRMD8, FRS3, FSIP1, FUT7, FXR1, FXYD1, FYB1, FYTTD1, FZD9, GALNT4, GAPVD1, GARRE1, GATAD2A, GATB, GBA2, GDI1, GDNF, GDPD3, GDPD5, GET1, GFPT1, GINS3, GIT2, GJA4, GJB2, GKAP1, GLG1, GLI4, GLIPR2, GLMP, GLO1, GLUD1, GMFG, GMPS, GNAI3, GNAS, GNB3, GNE, GNG4, GNPAT, GOLGA4, GOLT1B, GON7, GOPC, GOSR2, GPAT3, GPAT4, GPATCH2L, GPBP1, GPC3, GPN1, GPR107, GPR137, GPR137B, GPR26, GPR3, GPR31, GPS1, GPX1, GPX4, GPX6, GRIPAP1, GSK3B, GSKIP, GTF2F1, GTF2IRD1, GTF3C2, GTPBP2, GTPBP3, GYPE, H2AZ1, HABP4, HACD3, HACE1, HACL1, HADH, HAS1, HAS2, HAS3, HAUS4, HCAR1, HCLS1, HDAC1, HDAC3, HDAC8, HEBP1, HELZ2, HERPUD1, HES6, HGH1, HIPK3, HIVEP3, HMBS, HMGN1, HMGN4, HNRNPL, HOMEZ, HOXA9, HPCAL1, HPDL, HPF1, HPN, HPS6, HS1BP3, HS3ST2, HSBP1, HSCB, HSPA14, HSPA4, HSPA5, HTT, HUS1B, HUWE1, HYCC2, ICA1, ICE2, ID3, IDH3B, IFNB1, IFNG, IFT20, IFT38, IK, IL17RA, IL17REL, IL20, IL6, ILK, INCA1, ING2, INO80B, INPPL1, INSM1, INTS10, INTS12, INTS4, IRX1, ISCA1, ITFG2, ITPRIPL1, ITSN1, JADE1, JADE3, JAGN1, JHY, JMJD8, JPH4, JPT1, JTB, JUND, KALRN, KAT14, KATNBL1, KCNJ10, KCNK6, KCNRG, KCTD14, KCTD2, KCTD21, KCTD5, KCTD6, KDM2B, KDM3B, KDM4B, KHDRBS1, KIAA0586, KIAA1328, KIAA2013, KIF23, KIF5A, KIF5B, KIN, KIZ, KLF13, KLHDC1, KLHDC2, KLHL18, KLHL22, KLHL5, KLHL7, KLHL8, KLK8, KMT5B, KMT5C, KNDC1, KNOP1, KNSTRN, KPNA1, KPNA4, KRABD2, KRABD3, KRR1, KYAT1, KYAT3, L3MBTL1, LACTB, LAMA3, LAMTOR1, LAMTOR3, LAMTOR4, LBHD1, LBP, LBR, LCAT, LCLAT1, LCMT1, LCN9, LCOR, LDAH, LDHD, LEMD3, LENG8, LGALS13, LGI2, LGI4, LIG4, LIN9, LIPT1, LIX1L, LNX2, LRCH3, LRRC20, LRRC47, LRRC8D, LSM10, LSM14A, LSM7, LTBP4, LYPD5, LYPLAL1, LYRM1, LZIC, LZTFL1, MACIR, MACROH2A1, MAD1L1, MADD, MAMSTR, MAN1A2, MANBA, MAP1B, MAP2K5, MAP3K12, MAP3K20, MAPDA, MAPK1, MAPK1IP1L, MAPK9, MAPRE1, MARK3, MAX, MBD4, MBLAC2, MBNL1, MC5R, MCAT, MCFD2, MCM4, MCM7, MCRIP2, MDM2, MDP1, MEAF6, MED1, MED17, MED27, MED29, MED7, MED8, MEF2D, METAP1, METTL13, METTL25, MFAP1, MFAP3, MFF, MGAT1, MGAT2, MGAT4B, MGME1, MIDEAS, MIEF1, MIER1, MIGA2, MIOS, MIS12, MKNK1, MKNK2, MKRN2, MLH1, MLLT10, MLLT3, MLYCD, MMAA, MMACHC, MMEL1, MMP10, MMP13, MNT, MOB3C, MOB4, MON1B, MOS, MPO, MPP4, MPST, MPZL2, MRI1, MRM2, MRPL37, MRPL39, MRPL43, MRPL45, MRPL49, MRPS11, MRPS14, MRPS21, MRPS7, MS4A6A, MSANTD4, MSH3, MSRB1, MTA3, MTCL2, MTCP1, MTFR1L, MTFR2, MTHFD2, MTHFR, MTM1, MTMR12, MTMR9, MUC1, MVB12A, MVB12B, MXD4, MYCBP, NAA16, NAA20, NAA30, NAA38, NAA40, NAALADL1, NACA, NAGPA, NAIF1, NAPG, NAPRT, NAV2, NAXE, NCAM1, NCAPD2, NCAPD3, NCF4, NCOA1, NCOA5, NCOA6, NCSTN, NDC1, NDUFA3, NDUFA6, NDUFS3, NECAP1, NECTIN2, NECTIN3, NECTIN4, NEK4, NEMP1, NEO1, NETO2, NEU1, NFATC3, NFIC, NFKBIB, NFRKB, NFX1, NFYA, NGLY1, NGRN, NICN1, NKPD1, NLRP3, NME7, NMNAT1, NMNAT2, NOCT, NOL12, NOP10, NOSIP, NPAS1, NPEPL1, NRAS, NRBF2, NRDE2, NREP, NRROS, NSD1, NSD3, NSFL1C, NT5C3A, NUBP2, NUDC, NUDT15, NUDT18, NUDT22, NUDT6, NUDT8, NUDT9, NUMBL, NUP133, NUP153, NUP205, NUP37, NUP42, NUP43, NUP54, NUP98, NXPH1, OAZ1, OCEL1, ODAD1, ODAD3, OGFR, OLFM1, OMA1, OPHN1, OPN4, OPRD1, OR10S1, OR2T27, OR2T4, OR2T8, OR3A2, OR4Q3, OR52H1, ORC2, ORC4, ORC5, OSBPL11, OSBPL2, OSER1, OSGIN2, OSTF1, OTOP2, OTP, OXA1L, OXR1, P2RY11, P3H1, P3H3, PAAF1, PACS1, PACSIN2, PAGR1, PAIP1, PALM2AKAP2, PANK3, PANX3, PARD6A, PARL, PARN, PARP16, PBX3, PCBD2, PCBP1, PCBP4, PCCA, PCDH10, PCDHB1, PCDHGB6, PCGF6, PCM1, PCMT1, PCNT, PCTP, PDCD2, PDCD6, PDE12, PDE6B, PDE6C, PDHX, PDLIM5, PDPK1, PDRG1, PDS5B, PDXP, PDZD9, PEAK3, PEX11A, PEX5, PEX6, PFDN2, PFKM, PGAP6, PGBD2, PGBD3, PGLS, PGM3, PGRMC1, PGRMC2, PHETA1, PHF10, PHF7, PHKB, PHKG2, PHOSPHO2, PHYHIPL, PI4K2A, PI4KA, PIAS3, PICALM, PIEZO2, PIGA, PIGH, PIGM, PIGS, PIGY, PIK3AP1, PIK3CB, PIK3R4, PIN1, PIP4P1, PITHD1, PITPNB, PLA2G3, PLAA, PLAGL2, PLCG2, PLEKHA6, PLEKHF2, PLEKHH3, PLIN3, PLPBP, PLPP1, PLPP6, PLPP7, PMM1, PNKD, POC1B, PODXL2, POGK, POLB, POLD4, POLE3, POLE4, POLR1D, POLR2F, POLR2G, POLR3K, POP5, POPDC2, PPARGC1B, PPFIA1, PPIE, PPP1CA, PPP1CC, PPP1R17, PPP1R21, PPP1R9B, PPP2CB, PPP2R5A, PPP2R5C, PPP2R5E, PRAM1, PREP, PRICKLE3, PRIMPOL, PRKAA2, PRKAR2A, PRKCB, PRKCD, PRKD3, PRMT9, PRORP, PROX1, PRP4K, PRPF31, PRPSAP1, PRPSAP2, PRR11, PRRC2C, PRUNE1, PRXL2C, PSAP, PSEN1, PSMA1, PSMA2, PSMC5, PSME1, PSME3IP1, PSME4, PSMF1, PSMG3, PSPC1, PSPH, PSRC1, PTCD2, PTDSS1, PTGIR, PTPA, PTPN1, PTPN12, PTPN13, PTPN2, PTPN6, PTPRH, PTS, PTTG1, PTTG1IP, PUDP, PXMP4, PYGB, PYROXD2, R3HDM1, RAB11FIP3, RAB18, RAB3GAP1, RAB40B, RAB4A, RAB5A, RAB7A, RAB8B, RABEPK, RABIF, RABL2A, RABL3, RABL6, RACK1, RALGAPA1, RALGAPB, RALGPS1, RAMAC, RAPGEF1, RASA1, RASGEF1A, RAVER1, RBL1, RBM33, RBM41, RBM47, RBM7, RBMX2, RBP3, RCBTB1, RCC2, RCOR3, RECQL, REDIC1, REEP6, RELL2, REM1, RETREG2, REXO1, RFC4, RFC5, RFX1, RFX3, RFX7, RGMA, RGS11, RHOF, RHOT1, RIC8A, RIDA, RIMOC1, RING1, RIPOR1, RITA1, RLIG1, RNF113A, RNF149, RNF181, RNF216, RNF44, RNF7, RNFT2, RNPEPL1, RO60, ROM1, RP1L1, RPA1, RPAP2, RPL15, RPL6, RPN1, RPP21, RPRD1A, RPS19BP1, RPS6KA3, RPUSD3, RRAGB, RRN3, RSL1D1, RSRC2, RTF2, RTL10, RTL5, RTRAF, RUFY1, RWDD3, RXRB, RYK, S100A3, S100PBP, SAMD14, SAMD4B, SAMTOR, SAP30BP, SARAF, SARM1, SAXO6, SCAF8, SCAI, SCAMP1, SCAMP4, SCARF2, SCFD2, SCIMP, SCLY, SCYL2, SCYL3, SDCCAG8, SDE2, SDHA, SDHAF3, SDHAF4, SDHB, SEC11A, SEC22B, SEC23IP, SEC24B, SEC61B, SEC62, SECISBP2L, SELENOS, SENP2, SENP5, SEPHS2, SERAC1, SERGEF, SERPINA5, SETD3, SETDB2, SF3A3, SF3B2, SFRP5, SFXN3, SFXN5, SGO2, SH2B3, SH3BGRL3, SH3BP5L, SH3GLB1, SHARPIN, SHISA4, SHLD1, SHMT1, SHTN1, SIGLEC11, SIK1, SIK2, SIKE1, SIMC1, SIRT4, SIRT5, SIX5, SKP2, SLBP, SLC10A3, SLC10A7, SLC12A9, SLC16A5, SLC17A5, SLC17A6, SLC19A2, SLC20A2, SLC24A2, SLC25A10, SLC25A29, SLC25A3, SLC25A35, SLC25A5, SLC30A7, SLC35D2, SLC35D4, SLC35E2B, SLC35F6, SLC35H1, SLC36A1, SLC36A4, SLC37A4, SLC39A3, SLC39A4, SLC39A9, SLC41A3, SLC4A5, SLC61A1, SLC68A1, SLC6A13, SLC71A1, SLC7A6, SLC8A3, SLC8B1, SLC9A1, SLC9A6, SLCO1B3, SLF1, SLF2, SLIT1, SLIT2, SLK, SLX9, SMAD4, SMAD5, SMAD6, SMAP1, SMARCA4, SMARCAD1, SMARCAL1, SMARCC2, SMCO4, SMDT1, SMIM11, SMIM14, SMIM19, SMIM29, SMIM3, SMIM7, SMIM8, SMNDC1, SMU1, SNAP29, SNAP47, SNCA, SNRNP48, SNRPB2, SNU13, SNUPN, SNW1, SNX15, SNX17, SNX3, SNX5, SNX6, SOD1, SOS1, SOX13, SP1, SP2, SPAST, SPATA33, SPATA7, SPATC1L, SPCS1, SPG21, SPIN1, SPIN2B, SPIN3, SPIN4, SPPL3, SPRR1A, SPRR2A, SPSB3, SPTLC1, SPTSSA, SRP19, SRP54, SRP68, SRPK2, SRPRA, SRR, SRRT, SRSF11, SRSF9, SS18, SSBP3, SSTR1, SSU72, ST6GALNAC4, ST6GALNAC6, STAG2, STARD3NL, STARD8, STAT3, STAU1, STK16, STK25, STK26, STK3, STK32B, STK38, STN1, STRADA, STRIP1, STRN3, SUCLG1, SUCO, SULT1C4, SUMO3, SUOX, SUPT6H, SUSD6, SWSAP1, SWT1, SYF2, SYK, SZRD1, TAAR2, TAB2, TAB3, TACC1, TADA1, TADA3, TAF2, TAF4, TAF6L, TAF7, TANGO2, TANK, TARP, TARS1, TARS2, TAX1BP1, TAX1BP3, TBC1D22A, TBC1D22B, TBC1D31, TBC1D9B, TBCC, TBCK, TBK1, TCAIM, TCEA2, TCF20, TCF3, TCFL5, TCHP, TCP10L, TDG, TECPR1, TENM1, TENT2, TERF2IP, TESK1, TESK2, TESMIN, TFAP2E, TFCP2, TFCP2L1, TFEB, TFG, THAP1, THAP8, THOC2, THOC7, TIA1, TICAM1, TICRR, TIGAR, TIGD5, TIMM10B, TIMMDC1, TIPE3, TJAP1, TLCD3A, TLK2, TM2D2, TM2D3, TM9SF3, TMBIM4, TMCO1, TMED1, TMEM116, TMEM134, TMEM143, TMEM14B, TMEM161A, TMEM170A, TMEM179B, TMEM183A, TMEM207, TMEM230, TMEM243, TMEM245, TMEM254, TMEM263, TMEM39A, TMEM39B, TMEM42, TMEM50B, TMEM52B, TMEM54, TMEM60, TMEM61, TMEM80, TMEM9, TMEM94, TMEM9B, TMIGD3, TMLHE, TMOD3, TMTC4, TNC, TNFRSF10B, TNFRSF14, TOB1, TOP3B, TOP6BL, TOR1A, TOR1AIP2, TOR3A, TOX4, TP53I13, TPD52L3, TPM1, TPP2, TPRG1L, TRAF6, TRAPPC11, TRAPPC12, TRAPPC2, TRAPPC3, TRIM3, TRIM33, TRIM37, TRIM6, TRIM62, TRIM8, TRIOBP, TRIP12, TRIT1, TRMT61B, TRNT1, TRPV1, TSC2, TSC22D1, TSC22D4, TSEN2, TSEN34, TSEN54, TSHR, TSKS, TSLIG2, TSLIG3C, TSPAN5, TSPOAP1, TSPYL6, TST, TTC31, TTC39B, TTLL11, TTLL5, TUBA3E, TUBB4A, TUBGCP3, TUBGCP4, TUBGCP5, TVP23B, TXN2, TXNDC11, TXNDC17, TXNL4A, TXNRD2, TYK2, TYROBP, UBA6, UBALD2, UBE2E1, UBE2G1, UBE2H, UBE2L3, UBE2N, UBE4B, UBL3, UBL4A, UBP1, UBR1, UBXN2A, UCHL5, UGT1A6, UNC119, UNC50, UPF3A, UQCR11, UQCRC1, URI1, USP11, USP15, USP16, USP39, USP48, USP51, USP7, UTP18, UXT, VCAM1, VDAC3, VGLL4, VILL, VKORC1, VPS13D, VPS26C, VPS35, VPS36, VPS37A, VPS39, VPS50, VPS8, VSIG10, VSIG2, WASHC3, WASHC5, WBP4, WDCP, WDPCP, WDR1, WDR11, WDR33, WDR37, WDR59, WDR6, WDR77, WDSUB1, WHR1, WRNIP1, WSB1, WWP2, XIAP, XIRP1, XKR6, XPC, XPO1, XRCC5, XXYLT1, XYLT2, YIPF6, YJU2, YOD1, YWHAE, YY1, ZBED3, ZBED8, ZBTB14, ZBTB22, ZBTB3, ZBTB7A, ZC2HC1A, ZC3H14, ZC3H18, ZCCHC17, ZDHHC6, ZDHHC8, ZFAND3, ZFP2, ZFP3, ZFP69, ZFP90, ZFR, ZFYVE21, ZMAT2, ZMAT5, ZNF106, ZNF133, ZNF136, ZNF140, ZNF17, ZNF177, ZNF18, ZNF180, ZNF189, ZNF2, ZNF200, ZNF212, ZNF213, ZNF226, ZNF24, ZNF250, ZNF260, ZNF274, ZNF280D, ZNF296, ZNF318, ZNF341, ZNF362, ZNF385A, ZNF404, ZNF440, ZNF485, ZNF513, ZNF517, ZNF528, ZNF543, ZNF544, ZNF555, ZNF557, ZNF564, ZNF566, ZNF585A, ZNF638, ZNF655, ZNF688, ZNF689, ZNF69, ZNF830, ZNF839, ZNF93, ZNHIT1, ZNHIT3, ZNRF2, ZP3, ZSCAN2, ZSCAN29, ZSCAN31, ZUP1, ZYX, ZZEF1
